Paper: PMC10087102 (part 7 of 8)
Gene lists read by software from the paper's tables and supplementary files (Rummagene). Names were converted to human gene symbols, whatever the organism studied; row order is not kept.

Column: LSA-2023-02054_TableS3.xlsx-Overlap_protein_coding_UP_genes-Gene_name
Genes (1241): SRRM5, GEM, OTOGL, RASSF5, CCT6B, CRABP1, SYT16, ACVRL1, MGMT, ISG20, STK31, RBMS3, GOLT1A, C2CD2, GALNT14, LMCD1, TNFAIP8, ACVR1C, MAPK13, COCH, ZNF573, CASP8, STING1, JAKMIP2, ZNF225, MET, CNTN1, ETV5, GUCY2D, RAB38, HES2, ZIK1, NOX4, CCDC169-SOHLH2, SHROOM3, SLC16A14, LYPD5, GNG2, GLYATL1, OTOF, CDO1, MCTP1, CDKN1A, PAPSS2, ZNF550, SLC9A7, HAMP, LOC102724652, NFIB, PRLR, STMND1, STEAP2, RIMS2, SGCE, DLC1, PRICKLE2, FOXN4, GLYAT, MAGI2, CABCOCO1, FAM111B, KIF19, ACADL, PRKG1, DPP4, MCC, QRFPR, NAALAD2, PLEKHA6, NKX2-8, IGFBP7, PLPP2, REELD1, KCNK2, BLNK, CREG2, H2AC8, EGR1, FGF9, NCKAP5, NRCAM, SKAP1, CR1L, ALOXE3, ZNF224, FAM111A, TRANK1, PGR, PLK3, LRFN3, THSD4, PROCR, FUT1, MMP28, COL4A4, ZNF671, SLC44A3, PAQR5, PRELID2, ARHGEF16, AMPD3, ZNF559-ZNF177, CNGA1, NPR2, REEP2, FGF1, CCDC177, TGFA, PTPN6, SLC5A8, HSPA2, SLC24A3, PPL, PDE10A, ZNF549, NEFL, LRRC7, ELOVL7, DLGAP2, EDAR, TRERF1, PRSS16, ANKRD31, ALDH1A2, PPP1R1C, OSMR, PIGV, CA2, TMEM100, CRIP3, ZNF585B, COLEC10, MB21D2, ZNF607, C1RL, PROM2, ZNF230, PLP2, ITGA4, RGS7, IGFBP5, OTULINL, MYB, SLCO3A1, ZNF610, DLX6, RCOR2, NT5M, PEG10, LGALS8, IL15, RBP7, RUNX2, AHR, HPGD, MYO5B, IMMP2L, XKRX, FAIM2, FGF13, PLEKHG4B, ZNF540, ACSM3, EDARADD, ZNF300, ZNF582, TC2N, LSAMP, TBC1D1, DSCAML1, SLC14A2, NXPH2, CAPN8, FAM131B, SLC60A1, FAXDC2, LIF, GNG11, LHFPL1, SEMA3E, ARHGAP33, TLX1, RASSF9, TTC39A, LIFR, FSTL4, ATOH8, SLC1A1, SLC4A10, PPP2R2B, ZNF438, FILIP1, PTCHD1, ZNF566, ZMAT3, SEMA5B, EPM2AIP1, MANSC4, MLH1, FRMPD1, PTPRR, STAT5A, ANGPT1, GPR37, GOLGA8N, FXYD5, GRM5, SQOR, STYK1, HOPX, ECHDC2, NOL4, CCDC110, ADAMTS19, RPGRIP1, CCNI2, EDA2R, ACP3, TTC6, GPR85, ATG10, GRB7, CD274, FLT3, EDIL3, VAT1L, CCDC175, P3H2, HS6ST3, PDE7B, BIRC3, LRRK1, LHX4, TJP3, ZNF20, SMIM36, POU2AF1, ETS1, TNXB, FRMPD2, ATP12A, FMN1, C6orf141, ZNF354C, CPNE4, PHACTR1, CDC42BPG, ITPR1, ADGRG2, TDRP, ZNF404, ABLIM3, FBXO6, DAPK2, APCDD1, PLEKHF1, JUP, ZNF226, STARD4, SYTL1, PHLDA3, RNF213, ADRA1B, PARP12, HPSE2, MAP2, GPR19, AFF2, FAM163A, TNFRSF10D, ZNF66, LGALS3BP, GALNT3, CAMK1G, KIAA1217, CADPS2, ERBB4, DNAH2, ZNF254, LGR6, SLC25A21, IL20RA, ADAMTS16, SUSD3, CD163L1, ALOX12B, SLC2A3, SAT1, CLU, HAND2, CFAP74, JADE2, BTG2, DMD, EPB41L4A, WNT4, SACK1B, OSTN, BTBD19, TMTC2, ZNF420, OPCML, FRMD5, EGF, CERKL, CAMK4, ADAMTS18, ME3, STK32A, TUBB8, LMNTD1, POU2AF3, ZNF565, TTC34, SFXN3, KCNMB3, DRAXIN, FGL1, MVP, VWA2, SERTAD1, OLFM2, SIPA1L2, ZNF780B, ZNF682, MYH7B, SIM1, ZFP36, H2BC8, STRC, ZNF880, AP1S2, ZNF347, RFX6, TMEM200B, STARD6, ZNF730, KCNQ4, ZNF814, THPO, COL14A1, ZNF221, PATL2, SIDT1, PLEKHA7, PLXNA4, IGDCC4, VAMP5, CHSY3, INAVA, CALCR, ABI3BP, ADGRG6, BATF3, TMEM74, PRSS12, LRP1B, KCNB2, RASGRP3, DUSP5, RPS27L, ARMCX2, RBM24, LURAP1L, LGI2, ZNF253, ETV1, CAPN13, TCF4, BCL11B, ACSBG1, FAM13C, DTNA, SLC8A1, ELAPOR2, ZNF570, FAS, CYP3A5, RNF144B, IKZF2, RAX, CCND1, ZKSCAN7, ACBD4, IFIH1, HMCN1, PAK5, UBE2L6, FOSL1, TPD52L1, ABHD8, RARB, ULK2, SLC16A6, GRIP1, NFAM1, CNNM1, MAP7, PCP4L1, DEPP1, MGST1, PLEK2, GLIS1, TESMIN, RNF128, TICAM1, ELAVL4, RNF152, MRO, PPP1R1A, OSR1, PIK3R5, WIPF3, BHLHA15, C1GALT1C1L, NOS1, CCDC192, NPNT, TRIM7, PRDM8, AGRN, CCDC80, TLE6, HS3ST1, ULBP1, GCNT2, ABCD2, MYO10, THNSL2, RAI2, TGM2, ZNF45, SOX5, SCGB2B2, ZBTB20, KCNJ5, RPSA2, TRPM3, CSRNP3, CATSPERB, GAS2, STAC, SLC18A2, TMCC3, KLLN, PLAAT1, ARHGEF28, ISM2, SYNPO, MX1, CEBPA, PDE4D, PCED1B, HMGCS1, SLC4A9, SP5, SEMA3D, ENPP3, ZNF426, RYR2, PPEF1, MAN1C1, KIAA2012, FBXO17, ABCB4, CFAP53, TTC23L, ZNF860, ST8SIA2, SORBS2, ABCA6, KLHL32, GRB14, ZNF583, PPP1R14C, SH2D3A, MFAP2, KRT19, BEST1, STC1, RFTN1, SCN2A, NELL2, NKAIN2, CLUL1, TES, NPR1, THSD7A, ELL2, DMKN, RNF180, HLA-DRB1, P2RX7, PAPPA2, SEMA3B, CCDC178, NIBAN1, NFATC2, WNT16, CPED1, RGS9, KBTBD11, NEDD4L, GADL1, CATSPERG, HACD4, SH3RF2, VWDE, ZNF383, SPINT2, FGF12, TWIST1, ZNF43, CTSZ, CPNE7, SNAP25, ZNF93, H2AJ, CIMIP5, CCER2, VSTM2B, ST6GALNAC2, STXBP6, AKAP6, SLC6A12, SELENBP1, PIEZO2, ROR2, SRCIN1, MCF2L2, SNX19, HS3ST5, CCDC9B, CCN2, DNAH5, VGLL3, SETBP1, ZNF726, ZNF160, LAMP3, ZNF578, EFNA5, PRUNE2, CROCC, CTTNBP2, ZNF256, PDE1A, TMEM132E, WIF1, DCLK1, ZNF155, PTGR1, ZNF528, COL21A1, ZFP30, MYO1H, ECHDC3, CDH20, ENTPD1, JAM2, SCD5, BCO1, DPY19L2, ACOXL, EPHA7, ZNF718, GPRC5A, ZNF331, RPH3AL, NCMAP, PLXDC1, PLAC1, MTMR7, SH3GL2, PACSIN1, ZNF30, ABCA10, NR3C1, ZNF525, ARHGAP28, PAQR9, PMAIP1, PRR16, UPP2, NREP, CPA6, BARHL2, ANTXR2, MPZL2, CALHM5, LGALS3, COL8A1, INSYN2B, CKMT2, BIK, APH1B, SPTSSB, SLC22A3, TTN, C19orf18, ZNF345, SHROOM4, SLC44A5, GRIA3, TRPV5, EPCAM, SLC27A6, CACNA2D3, PRSS23, RIMS1, SYNM, ADORA1, UNC5C, IKZF3, CDA, ARFGEF3, ZNF529, MAT1A, SFRP4, ZNF527, SRGAP3, WNT8B, FOXA1, TRIB1, ACE, STAT4, CYP4Z1, FREM1, AQP4, SGPP2, HOXD1, HLA-DPA1, MAP1LC3B2, NANOS3, GDNF, GALC, NR5A2, NABP1, FLRT2, CR2, ZNF792, ST6GALNAC5, RIOX1, SULT1C2, FEZF1, ZC2HC1C, IFI44L, LCP1, GRAMD2B, RNF122, CCDC149, ANXA4, B3GALT5, CHRD, NRP2, NTMT2, ZNF667, PROX1, SORCS1, DCHS2, AQP6, FTCDNL1, IL12A, RGS6, P4HTM, ZNF571, AGBL1, PARD3B, HID1, PDPN, PLEKHN1, GSTO2, RASAL1, ESYT3, EFCAB13, GRM3, SCN3A, RASGRP1, PDZRN4, BMP3, TLR5, ZNF510, GPM6A, SLC35F4, LIMCH1, ANKRD24, OVOL2, GLDN, ANO4, ATP8B4, LBH, CXCL16, MBP, PLCL1, NLRP1, GUCY1A2, DCLK3, MLPH, ANKK1, GPC3, TRABD2A, ANKRD29, PTPRB, ZNF829, FAAH2, DHRS3, RGS16, GJB2, DDX60L, ZNF91, PARP8, ZNF418, EFEMP1, TSLP, EPHA3, C1R, CD247, SLC45A1, HTR7, RIC3, BTN3A3, DACT1, LAMB1, PPARGC1A, CARD6, PLD1, MCTP2, DPYD, NTM, FAM131C, ZNF595, ZNF569, MEF2C, NPPC, AOAH, TMEM178A, ITGA2, NEDD9, PDE11A, MKRN3, CACNB1, SELENOP, EBF2, DOC2B, BAALC, LIPG, GPRIN3, ZNF283, VAMP8, MPP7, MICOS10, USH1G, DRAM1, TRPC4, LSR, PRRT3, ABHD1, CCDC33, ENPP6, CGA, TTC9, ADAM12, LMOD1, VCAN, DCDC2, ANKRD6, DUSP4, SLFN12L, TMEM72, CLIC5, ZFP28, FAT3, ERG, TFAP2E, SCIN, GHR, CSRP1, GLRX, PRRX2, CAV1, ENPEP, KCNS3, RFFL, GAS2L2, C1QTNF2, CD36, PAPPA, PRKCH, RASGRF2, CDK6, LNX1, GLIS3, ZNF804A, APBA1, RYR1, IFI6, PADI2, KCNK1, CLMP, RETREG1, SPMIP2, SLFN13, SACK1H, DYNC1I1, HDAC9, COL4A6, ZNF382, MAP4K1, GSAP, JAG1, EPHA6, DNAJC5G, COL4A5, SAMD9, SPAG6, MELTF, COL25A1, SMIM3, SPOCK1, TXK, SHC4, FANCF, PLEKHG1, ADRB2, PAX9, ADAMTS8, LGR5, SPTB, GPR173, RERG, BRINP2, SYNPO2, PLEKHG2, GK, OR2J3, ZNF234, RDH16, ZNF813, ZNF233, BNC1, GREM1, SEMA6D, TRIB2, CAMK2B, NTN4, LYPD6B, ANXA9, COL12A1, PARM1, EXD1, JCAD, DHRS2, L3MBTL4, ANXA3, SP7, EPPK1, CD24, ZNF892, IRF5, CADPS, ZNF85, CA4, KCNK6, KPNA7, ENTREP2, GPR39, LHX8, IRF4, VEPH1, ERBB3, HMGCLL1, SNAI1, MARCHF10, CAV2, KIAA0040, GRAMD2A, HTR6, CCN3, GPA33, H4C12, LRRC8D, CASP10, SYT9, RASL10B, CYS1, AARD, HSBP1L1, ZNF260, NME5, ZNF302, TBXT, BTBD16, PDGFRL, ZNF329, PRIMPOL, SEMA3A, EFHB, GALNT5, INPP4B, KLHL15, THBS1, ADM, ZNF586, BTG4, C1orf87, RBP5, PLK2, SOWAHB, RGS7BP, ALOX5, GRHL3, TP53TG5, BSPRY, ASXL3, MYOM2, ACTA2, CXXC4, NLRC5, MAOA, CAST, UQCRFS1, LCN12, PKIA, HLA-DQB1, ARSJ, EGFLAM, DNAJC22, PDK4, BMPR1B, CCDC3, RGS3, TRIM46, SLC10A4, ANKS1B, FRMPD4, QPCT, PDE8B, ZBTB16, SLC38A11, TSPAN8, FST, SOWAHC, SLFN12, DDX60, ADCY7, CGREF1, GFRA1, C2CD4A, RHOBTB1, COL28A1, IQCN, MLH3, SPINT1, PSG4, HTR1D, BMF, SSUH2, NFATC4, TMEM200C, MYH15, ESRP1, PRDM13, S1PR1, ARHGAP23, DDR1, PCDH15, ZNF227, HLA-DPB1, ZSCAN18, FAT4, SLC15A1, FMNL1, ABCB1, ZNF181, CMKLR2, ENC1, NMNAT3, SLC4A4, TXLNB, BEX1, RAD21L1, SLC16A7, DNAI3, ZFP82, ZNF157, RAPGEF3, ARMC12, EPDR1, ATP6V1C2, LHX9, OLFML2B, ZNF471, PNMA2, RAB27B, ABCA4, KCNH1, CDK18, CGNL1, IP6K3, ZNF284, CHRDL1, ZNF808, C6orf132, RUNX3, PPP1R9A, NLGN1, ESRP2, CHMP4C, ZP3, GSTT2B, PPP1R36, FBXO27, NECAB1, PTPRZ1, PPFIA2, RSPO2, RCN3, MAPK4, C1QL3, NOX5, FGF5, TRIM15, TEC, ZNF568, CHD9NB, RGS2, KIAA0319, PDGFD, LHFPL4, MDFIC, PGCKA1, MAML2, ARAP3, NPAS3, NAV3, CRYBG1, AKAP19, GLYATL2, FKBP9, CTNNA3, TMEM154, SCARA5, TRIM10, FIGNL2, DRC5, NDST4, MAL2, IFNLR1, ASTN1, CDK15, GMPR, GRHL1, ATP2B3, TFCP2L1, CDH3, FAM221A, NR3C2, ZNF793, PTPRD, NCOA7, H6PD, FA2H, NR2E3, ZNF385B, MARVELD3, ZFP14, ARMC3, TOX3, PPM1H, SIL1, CCBE1, RNF175, SVIL, MYO6, ERVMER34-1, TM6SF1, SNCAIP, MAST4, ZNF850, CA8, CYP4X1, PLXNA2, SLC28A3, CCDC68, BASP1, MFSD6, SLC40A1, BCHE, KLHDC8A, DLX4, DPYSL3, ZNF235, S100Z, KIRREL3, HHIP, CA12, CPQ, KCNJ3, ZNF558, COL19A1, ERAP2, TLR3, PAPLN, SNTB1, SP110, RCAN2, KHDC1, NWD2, ATP8B1, KCNMA1, ANKRD34B, CRYBG2, ZNF461, CYGB, ARHGEF5, FAM20A, PALMD, IGSF10, CRYL1, CLVS2, INPP5D, ARAP2, MAP2K5, MOXD1, LAMA4, GREM2, MLKL, ENPP2, ATP2C2, GFRA2, CLDN1, HHAT, PTPRK, ZNF790, ITGB8, POU6F2, ZNF25, RNLS, DMRT1, DUSP6, MYD88, SNCA, ABLIM1, MTUS1, PTCHD4, LIPH, TUBG2, SAMD4A, C3orf80, C1QTNF1, SLC30A10, NALCN, CLSTN2, TMBIM1, BMP2, RASSF6, SYBU, SLFN11, ZNF875, SLIT3, ANOS1, SCN9A, TNFRSF11A, TTLL6, ICA1, KCNJ2, GJB7, INSC, WDR86, SLCO2A1, CFAP300, VWA5B1, AVPR1B, CFAP299, PKIB, KLHL3, TRIM54, KLHL14, C1QL4, ZNF567, EPHA5, PLBD1, OCIAD2, AHNAK2, TBC1D5, PARP14, SEMA6B, MYOM1, PTGER2, DMRTA1, GRID2, ABCA8, MAML3, WNT7B, MARVELD2, CYP2S1, SLC27A2, TRPV6, TMEM229B, KRT8, KLHDC9, DNAH17, IGFBPL1, CYP2C18, ZNF141, PTPN20, MLLT11, CCDC141, SCN1A, COL4A3, ZNF501, SLCO4C1, FBXO44, PCK1, ZNF711, TBX4, CDCP1, CELF2, KLRD1, TFPI, CYFIP2, MEIOC, GAREM2, SVOPL, NRG4, PIK3AP1, C1orf115, CSTL1, TMEM130, DGKB, LTBP2, ARHGEF10L, WWC3, ALPP, ARHGEF37, ABCA9, CALCRL, ST8SIA4, TSHR, NYNRIN, KCNH3

Column: LSA-2023-02054_TableS3.xlsx-Overlap_protein_coding_UP_genes-Gene_ID
Genes (1240): TXK, GSTT2B, TMEM74, SLFN12, AGBL1, CFAP299, SOWAHB, NPNT, TMEM200C, KIAA0040, JAM2, RASGRP1, SNAP25, H6PD, RPSA2, WNT8B, PDGFD, BCL11B, IL15, GLIS3, CA4, CRABP1, ALOXE3, ANKRD6, ZNF426, COL12A1, ARFGEF3, FKBP9, MGST1, HOXD1, SFXN3, DYNC1I1, EDA2R, EPB41L4A, JUP, SHROOM3, CFAP300, DACT1, SFRP4, PPP1R1A, PCK1, C1orf115, LRRC8D, FAM221A, SETBP1, RASGRF2, ZNF571, ZNF792, TMEM100, RNF128, ZNF155, ICA1, ABCB4, AARD, MARVELD2, ELAVL4, CPQ, RIMS1, RGS6, STEAP2, MCTP2, TUBB8, TMEM132E, ZNF667, ZNF573, PTPRR, TMBIM1, PROCR, CREG2, C1QTNF2, KIAA1217, MX1, COL4A5, PDE4D, UQCRFS1, ACVR1C, CCN3, ZNF225, CAV1, SMIM36, GRM3, ESRP2, NOL4, ERG, RUNX2, COL4A6, SOX5, ULK2, ZFP28, INSYN2B, STING1, TNXB, CALCR, ANTXR2, ZNF582, HLA-DPA1, HLA-DPB1, GLIS1, VCAN, CCDC33, THNSL2, GMPR, ASXL3, RFTN1, MYOM2, MPP7, POU6F2, SIPA1L2, ATOH8, CPNE7, PIGV, STARD6, HMGCLL1, ZNF181, BIRC3, ARHGEF10L, PCED1B, IFI6, NLRP1, SHROOM4, GCNT2, RGS16, ARHGAP23, NRP2, GRB7, HES2, SLFN13, ZNF30, ZNF780B, MYO5B, PROX1, ABCA10, RBMS3, CDCP1, SGPP2, TMEM154, IKZF2, PLPP2, TRPC4, ANKRD29, RPS27L, FGF5, CELF2, CD163L1, CDC42BPG, MYO10, LYPD5, GOLGA8N, NFATC2, IP6K3, GFRA2, ZNF570, MAML3, TRPV5, GSAP, PRDM13, SLC60A1, CHMP4C, PRRT3, MAP7, SEMA6D, PDE7B, ARSJ, RCOR2, BCHE, TJP3, ZNF43, PLEKHF1, PRSS23, GLYATL1, GPR19, TMTC2, DUSP6, CAMK2B, DMD, GJB2, INPP5D, ABHD1, TP53TG5, ZNF461, APCDD1, SAMD9, IGFBP7, CCNI2, KRT19, SEMA6B, DPP4, DCDC2, SLC27A2, WNT4, ZNF347, TLR3, NRG4, PPM1H, HAND2, NPR1, L3MBTL4, VAT1L, PAK5, MYH7B, ENPP6, PPARGC1A, SYNM, VEPH1, H2AJ, AFF2, RERG, SHC4, EFHB, STAC, PRUNE2, NEFL, PTPN20, ABHD8, HMGCS1, BMF, TLX1, OCIAD2, ENPEP, FLT3, PTCHD4, NEDD9, SP110, CR1L, GREM1, GLDN, SNCAIP, ZNF383, SCN3A, SNCA, NECAB1, DPYD, NR2E3, CRIP3, DHRS2, SLC14A2, FOSL1, KIAA2012, PLXNA4, SPMIP2, NTN4, PGCKA1, FAM111B, CSRNP3, MAML2, PCP4L1, IGFBPL1, CD24, TNFAIP8, FAIM2, CCDC3, NRCAM, KLHL3, SYT16, ARHGAP28, NELL2, EPHA7, ABCA9, BEX1, EPCAM, CNNM1, ZNF565, OSR1, AQP6, PRKG1, EGF, SYBU, ECHDC2, LGI2, EDARADD, ZNF160, MARVELD3, PALMD, CHRDL1, ZNF540, ATP8B1, TMCC3, STYK1, ZNF25, PTPN6, DCHS2, XKRX, P2RX7, ZNF850, AOAH, RARB, KCNJ2, ZNF808, GAREM2, STARD4, RASSF9, ELOVL7, B3GALT5, CADPS2, CYGB, SNX19, RBP5, PPFIA2, NYNRIN, SYNPO2, KCNK1, CHD9NB, ABLIM1, SLCO3A1, PRSS16, TTN, ZBTB16, ZNF227, TRPM3, FGF9, ATP12A, STMND1, LRFN3, ZNF226, ADRA1B, H2AC8, PLK2, MLH1, CLIC5, KHDC1, FOXN4, C3orf80, FRMPD4, RGS2, EGFLAM, KCNK2, DUSP5, CRYL1, DNAJC5G, OTOGL, HS6ST3, CYP4Z1, JCAD, IRF4, PLEK2, CROCC, RNF122, TRPV6, TC2N, DPYSL3, GPR85, STAT4, CCN2, THSD7A, SLC9A7, CGA, TMEM72, TRIM7, GOLT1A, CTNNA3, ZNF718, KCNK6, SLC16A7, KCNJ3, SLC44A3, MYO1H, ARMC12, INPP4B, BATF3, MANSC4, HS3ST5, MLKL, ZIK1, HOPX, RASL10B, KCNS3, COLEC10, TTC39A, ZNF253, CA2, RAD21L1, CYP4X1, SLC35F4, ZNF578, PIK3AP1, EPM2AIP1, HACD4, GDNF, VWDE, ZNF420, BCO1, BASP1, MYH15, RNF175, ZNF382, TXLNB, TSLP, CLMP, INAVA, QPCT, THPO, ARHGAP33, MTMR7, CCDC177, CFAP53, STRC, GPRC5A, ZNF91, MAPK13, NR5A2, ERAP2, ZNF224, DRAXIN, GHR, ABCA4, FMN1, ZKSCAN7, COL4A3, BTG4, NALCN, RASAL1, C2CD2, SCD5, CRYBG1, PLXDC1, KRT8, RAX, PTGR1, MYD88, RNF213, SLC18A2, MAST4, P4HTM, DSCAML1, PPL, FOXA1, HLA-DQB1, EXD1, DDX60L, BAALC, HPGD, ANKRD31, SOWAHC, STK31, RGS7BP, MYB, DMKN, C1RL, ANOS1, AVPR1B, DLC1, ZNF567, CXXC4, PATL2, TRIM10, COL19A1, FAXDC2, ACSM3, CGNL1, COCH, PRR16, ATP6V1C2, COL14A1, ZNF726, RASGRP3, ANKRD24, GRIP1, AKAP19, SUSD3, SLFN11, KLHL32, ZNF283, PLAAT1, CCDC141, OTOF, ZMAT3, DEPP1, JADE2, CALCRL, ECHDC3, C1GALT1C1L, ZSCAN18, RGS7, CCT6B, OSMR, ZFP36, KCNJ5, H2BC8, ETV5, SLCO2A1, ACSBG1, SAMD4A, MAP1LC3B2, ATP8B4, DAPK2, ZNF583, TLE6, RAB27B, MPZL2, CCDC80, ZP3, RCN3, PRSS12, MAN1C1, ZNF880, PAQR9, C1QL3, ZNF254, LIF, DNAI3, IGSF10, GPA33, CDK6, SLC27A6, CHRD, FGF12, CATSPERB, LCN12, RAPGEF3, KLLN, VAMP8, CCDC9B, KCNMA1, PLAC1, FBXO44, SCN9A, ITGA2, C6orf132, RIOX1, LIFR, DNAH5, ABCA8, HSBP1L1, ERBB3, SRCIN1, RGS9, ANGPT1, ABI3BP, DRAM1, ADGRG6, RBP7, SLC6A12, CACNA2D3, ARHGEF5, ZNF221, ZNF860, RHOBTB1, HAMP, ZNF892, PDE8B, ETS1, BRINP2, ZFP14, NFATC4, OLFM2, NAV3, UNC5C, FILIP1, ARMCX2, ZNF93, ACVRL1, ZNF234, SLC2A3, MMP28, TTC34, SLIT3, SLC25A21, DNAH2, IGFBP5, PRICKLE2, ALOX12B, NPR2, NR3C2, ENPP2, FAM163A, SLC45A1, CDK18, ZNF549, PADI2, CASP10, MTUS1, MRO, ADORA1, MAP2K5, LGR6, CLVS2, NWD2, NAALAD2, PIK3R5, MAPK4, TM6SF1, TTC23L, CLU, C6orf141, GSTO2, COL25A1, LURAP1L, BNC1, RNF152, PLD1, SYNPO, CCDC149, PHACTR1, PDE1A, P3H2, ESRP1, LRRK1, GPRIN3, ADM, TMEM229B, FBXO6, SLC28A3, TRIB1, PLBD1, FLRT2, KCNMB3, PACSIN1, IL20RA, ZNF66, GALNT14, ZNF300, WNT7B, DPY19L2, PARP14, LHFPL4, GAS2L2, ZNF585B, FBXO17, LOC102724652, ZFP82, GJB7, SPINT1, ADAMTS16, SORBS2, ZNF157, EFEMP1, CNTN1, SLC10A4, CALHM5, HS3ST1, DLGAP2, ITPR1, ZNF354C, ZNF20, ISM2, TEC, SKAP1, CEBPA, FRMPD1, GPR39, CACNB1, PLCL1, SLFN12L, MAP2, SQOR, KIAA0319, ZNF569, VWA2, GPM6A, AMPD3, PSG4, NXPH2, IQCN, GALNT3, SRRM5, ETV1, KCNH1, NT5M, POU2AF3, NMNAT3, ZNF814, DNAH17, RFFL, ATG10, GUCY2D, RETREG1, STC1, REEP2, MVP, FSTL4, PRDM8, CYFIP2, MEF2C, HID1, ST8SIA4, SELENBP1, ELL2, FGF13, APH1B, LAMB1, GNG2, INSC, MDFIC, ANXA3, ALPP, KIF19, C1R, MYO6, PDGFRL, TBX4, BTBD19, BTN3A3, C1QTNF1, ENTPD1, RYR2, COL4A4, ERVMER34-1, MCC, MICOS10, PAPLN, SPTSSB, ZNF438, HTR7, ZNF385B, ANKK1, KPNA7, TNFRSF11A, NOS1, FST, NCOA7, PKIB, TGFA, LYPD6B, SLC16A14, IFI44L, SYTL1, ARHGEF16, TRIM46, KLRD1, ZNF418, LHX8, EPHA3, CPA6, CADPS, EFNA5, CDH20, ZNF141, GRID2, MARCHF10, PROM2, AKAP6, MFAP2, ZBTB20, PLEKHG1, SCN1A, GALNT5, LGALS3BP, CDA, TMEM130, ZNF595, MAGI2, BMPR1B, BMP3, LTBP2, ZNF586, TBC1D1, NKAIN2, AHNAK2, KIRREL3, ENC1, RYR1, EGR1, DMRTA1, HTR1D, KLHDC9, GPR37, PLK3, TTC9, RUNX3, SLC24A3, TRABD2A, PARM1, OPCML, CPNE4, ADAMTS8, NTM, PPP2R2B, WWC3, RCAN2, CD247, TRIM15, DLX6, MEIOC, PMAIP1, MAL2, GALC, TRERF1, CAPN13, SEMA3E, LSAMP, SLC16A6, FAM131C, AHR, ARMC3, LHX4, SLC30A10, ZNF528, FEZF1, IKZF3, PLXNA2, SIL1, UBE2L6, CAPN8, RDH16, ZNF510, BMP2, FTCDNL1, KCNB2, GUCY1A2, CABCOCO1, LMOD1, FAT4, STAT5A, PAX9, CDH3, SYT9, LIMCH1, PDPN, PAQR5, FAM20A, ANKS1B, TMEM178A, CCER2, PRRX2, MFSD6, ZFP30, ZNF566, ZNF813, REELD1, NIBAN1, TOX3, ISG20, AP1S2, FGL1, ZNF558, LMCD1, LCP1, PRKCH, LAMA4, ZNF790, S1PR1, IMMP2L, PRLR, TBC1D5, RASSF6, ROR2, ME3, LIPG, ZNF235, CGREF1, ZC2HC1C, MLLT11, IFNLR1, ZNF525, IL12A, EBF2, DNAJC22, EFCAB13, SIDT1, MYOM1, KLHL15, VGLL3, CSTL1, PDZRN4, SPAG6, MGMT, MCF2L2, MBP, LGALS8, TRIM54, EDAR, CDK15, PDE11A, ANXA9, SEMA3A, ZNF559-ZNF177, ADAMTS18, SSUH2, SCIN, LSR, HHIP, PAPSS2, ACBD4, ANKRD34B, RAB38, TDRP, ZNF501, CR2, KCNH3, VSTM2B, SH2D3A, JAKMIP2, TNFRSF10D, ST8SIA2, FRMD5, NKX2-8, SPTB, RGS3, SP5, USH1G, KLHDC8A, MB21D2, CIMIP5, ENTREP2, ADRB2, ARHGEF37, SLC40A1, PEG10, NME5, ARHGEF28, GRAMD2B, DRC5, CYP2C18, RASSF5, KBTBD11, SLC1A1, GPC3, IFIH1, PHLDA3, ZNF527, TTLL6, HPSE2, SGCE, ZNF404, ST6GALNAC5, TTC6, PPP1R1C, SACK1B, LHFPL1, ENPP3, ELAPOR2, CCDC110, NDST4, CLSTN2, SACK1H, RSPO2, STXBP6, TICAM1, ZNF45, PCDH15, TSHR, ZNF804A, RIC3, ZNF793, FRMPD2, ACTA2, PRIMPOL, ZNF671, ZNF610, DCLK3, CCBE1, ABCA6, CCDC169-SOHLH2, FAM131B, ZNF230, LRRC7, PLP2, CCDC178, S100Z, LIPH, ZNF260, CYP3A5, PAPPA2, FMNL1, GREM2, TRANK1, ALOX5, WIPF3, SNAI1, NFAM1, NEDD4L, DGKB, FGF1, GK, IRF5, ALDH1A2, DDR1, OR2J3, NTMT2, SVOPL, FANCF, FAT3, PTPRZ1, SMIM3, SCARA5, GNG11, PTGER2, DLX4, RBM24, ZNF711, SLC4A9, ADAMTS19, GRAMD2A, ADCY7, LAMP3, PDE10A, ESYT3, PDK4, COL21A1, FA2H, SULT1C2, SH3RF2, LBH, MLH3, NCKAP5, NLRC5, ARAP3, FXYD5, ZNF529, SLC22A3, APBA1, TBXT, LHX9, CFAP74, CLDN1, ITGA4, FIGNL2, SH3GL2, KLHL14, ADAM12, CYS1, BEST1, TWIST1, SLC4A10, CAST, EPDR1, SLC4A4, PPP1R9A, C1orf87, HMCN1, PARP12, CPED1, FREM1, ATP2B3, CCDC68, GRHL3, CSRP1, SAT1, ZNF302, SLC15A1, TRIB2, C19orf18, SCN2A, GRIA3, TUBG2, BLNK, EDIL3, ITGB8, TFAP2E, HLA-DRB1, CCND1, EPHA6, COL28A1, FAM13C, PAPPA, SEMA3D, CKMT2, WNT16, GAS2, GRB14, MLPH, CTSZ, VWA5B1, AQP4, RIMS2, ANO4, GEM, ZNF331, OVOL2, PLEKHG2, ERBB4, POU2AF1, BIK, MELTF, NLGN1, FAM111A, CCDC192, THSD4, RPGRIP1, RNF144B, CRYBG2, CAMK4, GLYAT, ZNF682, GFRA1, PKIA, DMRT1, LMNTD1, SLC44A5, SPINT2, ACOXL, NABP1, OLFML2B, ZNF829, OTULINL, MKRN3, CLUL1, LGALS3, PPP1R14C, MET, FAS, ZNF85, DDX60, PGR, GLYATL2, ZNF284, RAI2, PLEKHA7, JAG1, ACE, ANXA4, ATP2C2, SLCO4C1, PIEZO2, BHLHA15, DOC2B, GRM5, TESMIN, STK32A, CASP8, SNTB1, PRELID2, COL8A1, H4C12, WDR86, CA12, SERTAD1, SVIL, CCDC175, FBXO27, PNMA2, GADL1, NR3C1, NFIB, NPAS3, CNGA1, DTNA, CYP2S1, PLEKHG4B, CA8, RNLS, RPH3AL, DCLK1, ABLIM3, PTPRB, DUSP4, SCGB2B2, QRFPR, PPEF1, MAP4K1, SEMA5B, CDKN1A, SLC5A8, TSPAN8, CARD6, ABCB1, ZNF875, RFX6, SP7, HSPA2, GLRX, NANOS3, TPD52L1, PTCHD1, ARAP2, GRHL1, CD36, SPOCK1, EPHA5, ZNF730, SEMA3B, EPPK1, CMKLR2, CD274, CATSPERG, SELENOP, ABCD2, PLEKHA6, ZNF568, OSTN, FAAH2, BARHL2, SRGAP3, MAOA, TFPI, NOX4, LNX1, ZNF233, TES, KCNQ4, SIM1, ACADL, LRP1B, TCF4, PPP1R36, PTPRK, ULBP1, CXCL16, AGRN, IGDCC4, ZNF550, ZNF345, THBS1, HTR6, MAT1A, MCTP1, C1QL4, NPPC, ASTN1, WIF1, ZNF329, NCMAP, PARP8, BTG2, C2CD4A, CAV2, ZNF607, CERKL, UPP2, PTPRD, CTTNBP2, RNF180, ZNF471, ADGRG2, CAMK1G, GPR173, HDAC9, ACP3, NREP, SORCS1, TGM2, LGR5, SLC8A1, CDO1, ST6GALNAC2, BSPRY, SLC38A11, FUT1, ZNF256, TFCP2L1, MOXD1, DHRS3, VAMP5, PARD3B, BTBD16, CHSY3, PLEKHN1, TLR5, HHAT, TMEM200B

Column: LSA-2023-02054_TableS3.xlsx-Overlap_protein_coding_UP_genes-Gene_name_1
Genes (334): FRZB, FZD3, CDHR3, GPNMB, ADAMTS6, MOB3B, CFAP73, SERPINB1, BTC, TENT5B, IFIT2, SGCG, MEST, TSPAN12, FAM171B, CD200, ZNF493, CNTNAP3B, TDRD12, CALCB, GADD45G, TENM1, HGF, CPT1C, STX11, KCTD16, GDF15, GLI3, ALDH1A3, HMSD, ETV4, ST8SIA6, ZNF502, MYPN, OPN3, RFTN2, PCDH18, KSR2, PCLO, TCF21, CPE, CBY2, ZNF385C, CMBL, ZNF14, ARHGAP20, SMPDL3A, BOLL, ALX1, PAM, PDLIM3, KCNAB2, OSBPL7, SYT11, TENM3, SPRY4, FLRT3, SAMD13, PRKG2, ACSS3, WDR72, PLA2G4A, TRIAP1, PGBD4, GPR146, SMOC2, RFX3, SRGAP1, SSBP2, TSLIG3C, PLSCR2, BACH2, ZNF470, KYNU, PDIK1L, SYCP2L, SPATA6L, TRHDE, PCYOX1L, ZNF776, SOX4, STEAP1, SCNN1D, ZNF699, RSAD2, PLCXD2, TEKTIP1, KCNA3, SYT1, ZNF491, CNTNAP5, HEYL, ATF3, TENT5A, GNG12, DSCAM, MIF4GD, SFN, MYORG, TRPC6, TBXAS1, STMN1, OR2J2, ITGA1, AGMO, HES7, GSDMA, GPLD1, FCGRT, ARHGAP24, ZNF600, BMP6, SNAP91, SNX31, RNF182, BCAS1, TMEM150C, EVA1C, MNS1, MYO7A, PRKCQ, PGAM2, RDM1, CHRM5, ZNF416, TRIO, YBX2, TMEM8B, TBC1D8B, CDIN1, PTPRO, PTGFR, DLG2, BTN3A2, OGFRL1, SGK1, FER1L5, ARHGEF35, FBLN7, DCST2, HBEGF, ZNF724, BTN3A1, RBM47, SCML1, GAGE10, TMEM178B, ZNF546, HLA-DMB, MCMDC2, FAM178B, SLC66A3, ENHO, PTGER3, ZNF429, EBF1, RAI14, RGS4, MYO15B, CXCL2, PCDHB13, NRP1, ENPP5, PRKN, SPINK2, TMEM144, CDKN3, ACOT12, ZC3H6, MEOX2, TEX14, ZNF26, CYP1B1, RGPD6, POLR2I, PEAR1, NEK8, C1orf21, ST6GALNAC3, SPHK1, SPTBN4, LRRIQ1, ADGRL3, ALDH1L1, CBARP, CLIC4, GALNTL6, TBCB, CNKSR2, SYTL2, SLC2A12, C10orf67, TRIM38, MORN3, INHBA, TSPAN33, ZNF441, TAC1, EQTN, IRX6, TLR1, ZNF274, RHBG, CNTNAP2, RHOV, CDNF, DRC11, TNFAIP2, TDRD5, MT-CO1, NR2E1, IL22RA1, ZNF146, MRAP2, CAPS2, LYPD6, MYO3B, LRRTM4, RHOU, LRRTM3, SIX3, NCALD, CDKL2, SLC41A2, DHRS13, CARMIL1, NPFFR2, CCDC7, KLHL31, B3GALT6, TRIM9, OR14J1, ZNF84, LRAT, CNTNAP3, KCND2, NFKBIB, TSPAN19, CACNB2, PROK2, ANKH, XKR5, TRMT9B, ZNF681, PHYH, MYLIP, PCDH11X, MGAT4C, PTPRG, HFE, GAP43, MYO1D, LRRC9, GFAP, IFIT1, CLIP3, EYS, IQCM, ZFHX2, CD83, SLC16A12, PCDHB11, VPS9D1, TAFA2, ZNF891, ZNF98, ALPK1, MEI1, SP140L, BTN2A2, PLPPR5, SPRED2, MKX, PDE5A, KCP, TPPP, SH3RF3, CYP1A1, FOXA3, ROR1, CREM, ZNF483, TSSK6, CAMK1D, B3GAT2, AZU1, ZNF737, PCDHB2, RSPO3, SAXO1, ACAP3, POM121L2, ZNF563, CHODL, MICB, IFI16, SIRT5, CDH8, LRRC1, RANBP3L, MME, ADGRV1, ZNF320, SPAAR, AFF3, PSD3, FXYD6-FXYD2, ZDHHC11B, LTBP1, HLA-DOA, NR4A2, ABR, CPM, GAS2L3, OCLN, UGT8, PLA2G7, ZNF433, AGTR1, CDH18, CREG1, ZCWPW1, SLC28A1, BMP5, ONECUT3, VEGFC, MSRB3, ZNF208, DAND5, SHC3, TLCD1, LIN7A, MBOAT1, THRB

Column: LSA-2023-02054_TableS3.xlsx-Overlap_protein_coding_UP_genes-Gene_ID_1
Genes (333): CYP1B1, TENM3, CDNF, IFIT1, ADGRV1, DCST2, TENT5A, ZNF563, SPTBN4, MYO7A, TLR1, SH3RF3, SGCG, PAM, PLCXD2, SGK1, CMBL, ST8SIA6, TSLIG3C, IQCM, DHRS13, TAFA2, AZU1, ADAMTS6, ARHGAP20, CAPS2, IRX6, GAP43, KCTD16, ZNF320, HBEGF, NR4A2, MME, FAM178B, SHC3, ANKH, CBARP, SPHK1, GALNTL6, TRHDE, LTBP1, CLIP3, SNX31, BOLL, MYORG, ST6GALNAC3, PLA2G4A, CFAP73, PRKG2, MRAP2, ZNF776, LRRTM4, GLI3, SIRT5, OR14J1, CNTNAP5, BTN2A2, RHBG, TNFAIP2, LRRIQ1, ADGRL3, INHBA, ENHO, TEX14, CNTNAP2, TMEM150C, NCALD, LYPD6, CBY2, MIF4GD, RHOV, OCLN, KCNA3, CDH8, PLPPR5, CARMIL1, CAMK1D, SP140L, RAI14, TEKTIP1, ZNF385C, SIX3, TRIO, ZNF470, AGMO, BTN3A2, PROK2, PDIK1L, LRRTM3, RGS4, TENM1, SLC41A2, EVA1C, OPN3, PRKCQ, ZNF546, HMSD, SMPDL3A, WDR72, ZNF891, MEI1, SNAP91, DSCAM, CHRM5, PTGFR, CD83, CNTNAP3B, PCLO, TBC1D8B, TSPAN12, RHOU, B3GAT2, PCDH18, TSPAN33, TMEM178B, RNF182, DLG2, ZNF491, SLC2A12, IFI16, ALDH1L1, MSRB3, MOB3B, HLA-DMB, ZNF26, THRB, POLR2I, PSD3, PLA2G7, MEST, LRAT, XKR5, LRRC1, CYP1A1, CACNB2, ALPK1, ZNF14, FCGRT, LRRC9, ZNF274, SPRED2, CDIN1, AFF3, TBXAS1, PTPRG, KSR2, EQTN, ZNF441, RFX3, ONECUT3, ZNF429, ALDH1A3, GPR146, CXCL2, MYLIP, SERPINB1, GFAP, BMP5, PDLIM3, FZD3, PCDHB2, NEK8, PRKN, PCYOX1L, PHYH, CHODL, TMEM8B, NFKBIB, BMP6, SRGAP1, CD200, CNKSR2, CPM, SOX4, TCF21, PCDHB13, TDRD12, TBCB, ZNF681, SLC28A1, ZNF724, SYCP2L, RFTN2, SLC66A3, STX11, UGT8, SYTL2, PCDHB11, FAM171B, ROR1, ZDHHC11B, ZNF84, FRZB, ALX1, GPNMB, GAGE10, FOXA3, MGAT4C, ENPP5, LIN7A, SYT1, ZNF493, FER1L5, VEGFC, TAC1, ZNF416, MCMDC2, SPAAR, CCDC7, TDRD5, MNS1, TRIM38, SSBP2, BTN3A1, PEAR1, CPE, MKX, KLHL31, RDM1, ZNF208, SAXO1, GAS2L3, ZNF146, KCND2, PTPRO, CREM, ACAP3, KYNU, ARHGEF35, VPS9D1, SPATA6L, ZNF502, STEAP1, SPINK2, NRP1, CDKL2, ZNF483, STMN1, PTGER3, PLSCR2, RBM47, TLCD1, GPLD1, SFN, CNTNAP3, TENT5B, ZNF600, CLIC4, ZC3H6, MORN3, MBOAT1, ATF3, ZNF737, ZFHX2, SLC16A12, OR2J2, TSSK6, MICB, B3GALT6, BCAS1, SMOC2, TRIM9, HES7, RANBP3L, CPT1C, TRPC6, TRMT9B, CREG1, DRC11, SAMD13, CDKN3, ACOT12, ZNF699, SCNN1D, PDE5A, TSPAN19, OSBPL7, ITGA1, MYPN, MYO15B, SYT11, TRIAP1, FLRT3, POM121L2, CDHR3, C10orf67, ABR, ZNF98, ZCWPW1, KCP, TMEM144, OGFRL1, NR2E1, YBX2, MYO1D, NPFFR2, MYO3B, HFE, GADD45G, EBF1, HLA-DOA, PGAM2, CDH18, ARHGAP24, GNG12, SPRY4, ZNF433, TPPP, GDF15, PGBD4, RSPO3, DAND5, KCNAB2, FBLN7, FXYD6-FXYD2, BACH2, ETV4, GSDMA, RGPD6, PCDH11X, SCML1, AGTR1, EYS, ACSS3, MEOX2, C1orf21, HEYL, CALCB, IFIT2, BTC, HGF, RSAD2, IL22RA1

Column: LSA-2023-02054_TableS3.xlsx-Overlap_protein_coding_UP_genes-Gene_name_2; LSA-2023-02054_TableS3.xlsx-Overlap_protein_coding_UP_genes-Gene_ID_2
Genes (312): VLDLR, EPHA10, MALT1, NPC1L1, SPATA20, CLCN5, NTF3, SLC25A48, KAZN, OSBPL10, NEURL1, PLEKHA2, NIPAL4, VWF, ADAM21, PAX2, PSMB9, LYPD1, SEZ6L, GATA6, SLC9C2, OVCH1, DGLUCY, CYP46A1, FAM149A, LRP3, CSMD2, PCP4, TACR1, TGFB3, PAX7, SPTLC3, PATJ, MSMP, PGM5, NTRK3, DOCK10, GATA3, GALNT6, TRNP1, VAX1, SOX30, CHRNB4, WNT3A, EPHA4, FMN2, KCNJ8, KAZALD1, NRG3, TMEM63C, WNT7A, KCND1, ECH1, FHAD1, PLB1, VAV1, PRTG, CHST9, FGD4, CCM2L, ENPP1, STUM, PCDH7, C12orf57, DERA, FEZF2, GRIK5, LRRC75A, NAV2, VSNL1, APLN, GALNT10, ANKRD18A, LRRK2, SUSD4, C1orf226, RHOBTB3, STAC3, PSMD5, PLAAT3, SV2B, SHISA2, B3GNT5, KCNIP4, LDLRAD4, AKR7A3, MAP3K10, PAMR1, IFI44, GSDMB, KCNK10, EPHA2, LHFPL3, RAB3B, RND1, AOC3, OXTR, ST14, IRF2BPL, BCAR3, POLI, MEGF11, SCN4B, GRIN2C, ADAMTS1, FES, TP53INP2, CYP4V2, ENO3, BORCS5, KATNAL2, ETV7, SLC6A13, CARF, IGF2BP2, SP140, SLC48A1, SLC26A4, PDE4B, REC8, SNX22, ENTREP1, SCNN1A, ACAA2, GARRE1, PDE6G, KEL, ACOT1, CORO2B, GPM6B, CITED2, POU2F3, CTNNBIP1, RUFY4, TSPYL2, PLEKHD1, OTOG, IL18RAP, TRIM58, PDE2A, CDH1, FBXL14, DNAJC15, VWA5B2, SLC7A8, COL20A1, NUDT19, UNC80, RBFOX1, PSME1, NCKAP1L, ANPEP, TP53INP1, RARG, CNIH3, TMCO4, SDC1, DGKG, SLC24A2, ITGA6, MLXIPL, LINGO1, TNC, FGFBP1, SEL1L3, NHS, ZDHHC19, PGF, MANSC1, WNT3, ZNF608, LPP, ATF5, COBL, GARIN1B, SORBS1, FCGBP, AGBL2, TMEM163, DEGS2, LRP2, CD8A, GRIN2B, CABP1, SYCE2, PDE1B, CAPN14, KRT15, SH2D4B, KCTD8, DTX4, CLCNKB, DMRT3, PLD5, SBSN, PHLPP1, PJVK, ZNF467, MAP6, HMCN2, SPMAP2L, NAV1, MASP2, SLC30A3, KRT18, CACNA1G, ADGRE2, SCUBE1, HEATR4, DOK6, MEGF6, MSC, C2orf72, GNAL, LRP10, CCDC88C, LOXHD1, GRIK3, ZAR1, ARTN, VSTM2L, CCN5, ZNF185, COL26A1, C14orf39, KCNH2, PTGIS, LYSMD2, GPR101, STRA6, GNG4, ADAMTSL3, PINK1, RINL, VDR, LRFN2, IGSF5, H3C7, FAM167A, INHA, ZCCHC2, TMEM132B, TRPA1, ZNF385A, EGLN3, CLEC2L, EHHADH, FAAH, ELMO1, MEX3C, PODXL, B3GAT1, LDB3, DNER, SMTNL2, MBLAC1, HRH1, ATP8A2, LOX, B3GALT1, GABBR1, PCSK2, PKP2, WNT5B, UACA, PIWIL4, HSPG2, SLFN5, NT5E, TAC3, FBN3, SELENON, PLXNC1, KLKB1, FOXB1, PRR36, AVIL, MYBPHL, LGALS9, TNFRSF10B, NLRP11, ADGRE5, EPB41L3, RERE, FAXC, NRG2, CBR3, EVX2, SLC19A3, PTPRM, MTCL1, LRFN1, SCARA3, CYRIA, LONRF3, ZBTB7C, CLDN3, EPHA8, TMPRSS2, SYT14, ACTL8, CD44, ITGA11, OR13A1, MYRIP, MMP15, CARMIL3, TNS2, FBXO2, KITLG, TRABD2B, HK3

Column: LSA-2023-02054_TableS3.xlsx-Predicted_targets-Gene_ID; LSA-2023-02054_TableS3.xlsx-Predicted_targets-Gene_Name
Genes (286): ALOXE3, GALNT5, MAST4, MCC, PTGR1, ANKRD6, ANXA4, PDGFD, HACD4, LSAMP, TMCC3, GLIS3, TRIM7, ZNF91, MYB, MAGI2, IGSF10, IGDCC4, SPINT1, TXLNB, ACOXL, CADPS2, CATSPERG, CCDC141, MARVELD2, DNAH2, GRID2, MTMR7, MLH3, TBC1D5, TSHR, PTPRR, RIMS1, CCDC149, COL25A1, SLIT3, CNTN1, FSTL4, LAMA4, SVOPL, MCTP2, PRKG1, L3MBTL4, CACNA2D3, MTUS1, ZNF808, ADAMTS18, LGR6, SLC22A3, CPNE7, PLCL1, NCKAP5, MCF2L2, C19orf18, EFCAB13, LTBP2, HPSE2, TEC, ADAMTS16, PRICKLE2, GRIA3, SYT9, ADGRG2, IFNLR1, LRP1B, ZNF607, ATP8B1, MAN1C1, ARHGEF16, ZNF438, RCOR2, DTNA, LHX4, PIK3AP1, PLXNA4, ZNF565, PDE7B, ABHD8, SNTB1, SLC16A14, EGFLAM, CDH3, KCNMA1, PDE10A, CDA, ZNF566, CASP8, IGFBPL1, MAML3, COL8A1, TMEM132E, ZNF814, DLGAP2, DGKB, RFTN1, COL4A3, EPHA3, RYR2, ZNF420, PLEKHG1, CLSTN2, AMPD3, RPSA2, RNF213, ABCA9, OPCML, JUP, VEPH1, FMN1, AKAP6, CRYBG2, AGBL1, ZNF671, BMPR1B, RUNX2, SIPA1L2, LHFPL4, NCOA7, SLC24A3, LGR5, SLC9A7, COL14A1, RPGRIP1, PLAC1, CDK15, PHACTR1, LSR, ZNF157, CASP10, GRM3, DDX60L, PPP2R2B, MELTF, SPMIP2, AHNAK2, EPHA5, DMD, PRKCH, CDCP1, SEMA3E, S100Z, ADCY7, RNF144B, TRIM46, RSPO2, LIFR, CCDC3, GALC, PDE8B, NTM, MEIOC, GFRA2, SORCS1, TICAM1, TBX4, DNAH17, PTPRD, ZNF385B, WNT8B, NKAIN2, RASGRF2, RGS7, SQOR, PLEKHG2, PRUNE2, GPC3, EBF2, NOS1, THSD4, SCIN, SCN2A, NEDD4L, CERKL, KCNQ4, CTNNA3, NLGN1, RIMS2, FRMD5, ZNF45, FIGNL2, ENPEP, C1QTNF1, PAPPA2, SLCO3A1, ZNF571, KCNK2, PARD3B, PROCR, SRGAP3, KLHL3, RBMS3, KCNH1, LRRC7, MCTP1, ATG10, LHX8, PCED1B, ANKRD34B, STAT5A, SKAP1, SNCA, MYOM2, ITGA4, BEST1, SVIL, PARP8, CGNL1, ZNF331, KLHL15, ZNF682, ADAM12, PPFIA2, DCHS2, MPP7, STXBP6, ARAP3, NR3C2, STK31, OLFM2, FLRT2, GRM5, SLC35F4, MAML2, COL28A1, SEMA5B, MEF2C, PGR, ZNF43, LRRC8D, VWA2, MRO, NDST4, NR5A2, CROCC, GSTO2, CCDC33, KIRREL3, DAPK2, SPOCK1, ERBB4, ENTREP2, BASP1, MYO5B, PLXDC1, ARHGEF10L, ANKS1B, FKBP9, CAST, GUCY2D, GUCY1A2, H6PD, ATP2C2, UBE2L6, ATP6V1C2, SIL1, ZNF780B, ZNF354C, CPQ, PDE1A, KIAA0319, HTR7, ABCD2, OTOF, SLC14A2, COL4A6, QRFPR, RBP7, EPHA6, MVP, ROR2, PTPRK, VAT1L, SOX5, THSD7A, PDE4D, PPP1R9A, CA12, MAP7, MYO10, CHSY3, CCDC178, CR1L, CAMK4, ALDH1A2, NAALAD2, SLC4A4
